Source: Rummagene, which extracts columns of genes from supplementary tables. Genes are given as human symbols even where the study used another organism, and not in the table's order.

Genes (63): ACSL6, ANK1, APOBEC3B, AR, ARHGEF10, AXL, BCL7A, CAVIN1, CCND1, CD274, CD79A, CD79B, CDH17, CDKN1C, CDKN2B, CETP, CLTCL1, COL1A1, COL3A1, CTNNAL1, EBF1, ERBB2, ERBB3, FAS, FBLN2, FGF23, FOS, GATA1, GDF11, GPX1, GRIN2A, IGF2BP2, IGFBP2, IL6, IL6ST, IRF7, KIAA1549, LIMA1, LMO1, MAPK12, MATK, MB21D2, MXI1, NBEA, NOG, NTN4, NTRK1, PAX5, PRF1, PTCH1, PTGS2, PTPRT, RBX1, RNF213, SGK1, SOD2, TCL1A, TP63, TRPV1, TXN, WT1, XAF1, ZNRF3
Column: 41514_2024_158_MOESM2_ESM.xlsx-Fig_1b-Unnamed_0

Genes (259): ACOT11, ACOT9, ACTN3, ADAM23, ADAMTSL5, ADGRG1, ADPRH, AGPS, AHNAK, AKR1C3, ANO8, ANXA2, APEH, APOBEC3F, APOL1, APOL2, ARHGAP25, ARMC10, ATP1B3, ATP2B4, BHLHE23, BHLHE40, BPI, C3AR1, CALHM2, CAMK2N1, CAPN2, CARMIL3, CCDC149, CCL3, CCL5, CCR2, CCR5, CD244, CD58, CD80, CD8A, CDC42BPB, CDH22, CDYL2, CERS5, CGREF1, CHSY3, CIB1, CISD3, CLCF1, CLDN23, CLEC12A, CLEC4A, CLEC4E, CLIC5, CMA1, COPG1, CPSF3, CRAT, CRYBG3, CSF1, CST7, CTSA, CTSC, CX3CR1, CYP4F12, DAPK2, DDAH2, DDIT3, DENND10, DHRS4L2, DHRS9, DNAH7, DNAI3, DNAJC1, DNASE2B, EHHADH, EIF4E3, ELMO2, ENPP4, ESYT3, F2R, FAS, FASLG, FGFBP2, FLOT1, FOXD1, FOXD2, FRMD4B, FRMPD3, FUCA1, GAB3, GABRA5, GADD45B, GALNT3, GAS2L1, GCLM, GDE1, GDPD5, GFI1, GLIPR1, GMFG, GPR108, GPR153, GPR68, GPRC5B, GPRIN2, GSDMD, GZMB, GZMH, HCST, HEATR9, HEG1, HEXB, HMGCL, HOPX, HPSE, ID2, IFNG, IFT52, IL12RB1, IL18, ITGAL, ITGAX, JAKMIP1, JAKMIP2, KCNAB2, KCTD17, KIF21A, KLRD1, KLRG1, KLRK1, LAG3, LANCL3, LGALS1, LGALS3, LLGL2, MAF, MAMLD1, MAP3K6, MAPT, MATCAP1, MATK, MCM6, MCOLN2, MGST2, MICAL2, MKNK1, MOCOS, MROH7, MYRF, NAAA, NAGLU, NAPRT, NCR3LG1, NIPAL1, NIT2, NKG7, NMUR1, NPEPL1, NRBP2, NRN1, NTN4, NTNG2, NUDT18, NXPH3, OSGIN1, OSR2, PARP3, PCDH1, PEG10, PGM5, PIK3R3, PLEKHA5, PLEKHN1, PLP2, PNP, POLD4, PPP2R2B, PRAM1, PRDM1, PRELID1, PRF1, PRR5L, PSMD13, PSMD7, PTGDR, PTPN22, PTTG1IP, PUDP, PYCARD, RAB35, RETREG2, RGS3, RGS9, RHOC, RHOU, RIPK3, RNF167, RTN2, S100A10, S100A4, SAMD3, SCIN, SCUBE3, SDHB, SEMA3G, SERPINA1, SERPINB9, SFXN3, SGCB, SGCE, SGSH, SH2D2A, SH3BGRL3, SH3RF2, SLAMF6, SLAMF7, SLC66A3, SLCO3A1, SMIM3, SNTB1, SOCS2, SPTBN4, SQOR, SSBP4, ST8SIA1, STOM, SYT11, SYTL2, TBX21, TCF7L1, TCTA, TGFBR3, TIGIT, TIMP1, TM2D2, TMC7, TMEM106A, TNFRSF1B, TNFRSF4, TNFRSF8, TPM4, TPST2, TRAF1, TSHZ3, TSPAN17, TSPAN2, TSPAN32, TTC39A, TTL, USP28, USP31, VANGL1, WDR45, WSB2, YIPF1, ZBED3, ZBP1, ZBTB38, ZEB2, ZFYVE21, ZFYVE28
Column: 41514_2024_158_MOESM3_ESM.xlsx-Fig_2c-Unnamed_0; 41514_2024_158_MOESM4_ESM.xlsx-Fig_3a_b-Unnamed_33

Genes (456): ABO, ABTB3, ACTN1, ACVR2A, ADAMTS10, ADAMTS17, ADAMTS6, ADARB1, ADGRL1, AEBP1, AEN, AFF3, AIG1, AKAP1, AKT3, ALDH5A1, ALDH8A1, ALDOC, ALG13, AMER1, AMIGO1, AMMECR1, AMPD3, AMT, AMZ1, ANAPC1, ANKRD35, ANO9, APOL5, ARFGEF2, ARHGAP8, ARHGEF16, ARHGEF4, ARID1B, ARMCX1, ARMCX4, ASNS, ATCAY, ATF7IP2, ATP6V0E2, AUTS2, B3GALNT2, B4GALNT3, BCL11A, BCL11B, BCL9, BCL9L, BCR, BHLHA15, BLK, BLNK, BMP2, BNIP3, BTBD3, BTLA, BUB3, C2CD2, C2CD4C, CACNA1H, CALD1, CALY, CAMK2D, CAMK4, CARMIL2, CASD1, CBX2, CCDC14, CCDC77, CCND1, CCNJ, CCR7, CD248, CD28, CD38, CD7, CDC42BPG, CDC45, CDCA7L, CDIP1, CDK18, CDK2, CDK5R1, CDON, CERS6, CGNL1, CHD3, CHD6, CLDN12, CLHC1, CMYA5, CNKSR1, CNN3, COL9A3, CORIN, CRTC3, CSPG5, CTC1, CUL7, CXXC5, DBN1, DCBLD2, DENND11, DENND2D, DENND5B, DGKA, DNM3, DNMT3A, DNMT3B, DOCK1, DOCK10, DPEP3, DYRK2, EBF1, EDAR, EEA1, EEIG1, ELFN2, ELK4, ENO2, EPHX1, EPM2A, ESR1, EVA1C, EVPL, EXPH5, FAM169A, FAM234B, FAN1, FBLIM1, FBXO34, FCHSD2, FCMR, FMNL3, FOXO1, FSD1, FSTL1, FUBP1, GAL3ST4, GALNT6, GARRE1, GCNT4, GDF11, GGT7, GKAP1, GLCE, GOLPH3L, GP5, GPC2, GPER1, GPHN, GPLD1, GPR155, GPR55, GPRASP1, GRPEL2, HAUS5, HIVEP2, HOOK1, HS6ST1, HTR3A, ICOS, ICOSLG, ID3, IGFBP2, IL6ST, IL7R, ING1, IQCB1, IRAK2, IRF4, IRS1, ITGA6, ITM2C, ITPKB, JARID2, JCHAIN, JUP, KAT2A, KCNH2, KCNMB4, KCNQ5, KCTD1, KDM5B, KIAA1549, KIAA1671, KLHL13, KLHL3, KLHL6, KNL1, LARGE2, LDLRAP1, LEF1, LEFTY1, LEMD3, LGALS12, LIPE, LMO7, LRRC14B, LRRC58, LTBP3, LZTS2, MALT1, MANEA, MAP3K4, MAST4, MCEE, MCF2L, MDN1, MET, METAP1, MEX3A, MEX3C, MGAT3, MGAT4A, MICAL3, MPHOSPH9, MRPS6, MRTFB, MRTO4, MTA1, MTA3, MTHFD1L, MTMR8, MTR, MTRR, MVB12B, MYADML2, MYC, MYEF2, MYOM1, MYZAP, MZB1, MZF1, NAA16, NAA25, NBEA, NDC1, NDFIP2, NECAB2, NEMP1, NKD2, NOG, NPM3, NPR2, NREP, NRIP1, NT5C, NUFIP1, NUP210, OAT, OCA2, ODAD1, ORMDL3, PAG1, PAICS, PAIP2B, PAOX, PASK, PATJ, PCMTD2, PCNX2, PCP2, PDCD4, PDE7A, PDE9A, PDIA4, PDS5A, PECAM1, PFN2, PHGDH, PHKA1, PIAS2, PIK3IP1, PIP5K1B, PITPNM2, PIWIL1, PKP2, PLEKHA6, PLEKHB1, PLEKHG1, PLXNB1, PMEPA1, POLR3G, POU2AF1, PPAT, PRDM11, PRLR, PRPF40B, PRRT1, PRXL2A, PSD, PTCD3, PTGER4, PTP4A3, PTPRM, PVRIG, RARG, RASAL1, RASGRF2, RASL11B, RBMX, RCAN3, RCN1, RCN3, REPS1, RETREG1, RFX7, RFX8, RGMB, RGS10, RHBDL3, RHOH, RIC3, RIPK4, RPH3AL, RPIA, RRAGB, RRS1, RSAD1, RUFY3, S1PR1, SALL2, SATB1, SCMH1, SCML2, SEMA4B, SERTAD2, SESN1, SETD4, SFI1, SFMBT1, SFRP5, SHF, SHISA8, SIAE, SIAH3, SINHCAF, SIRT1, SIRT4, SLAIN1, SLC16A7, SLC22A17, SLC22A23, SLC30A7, SLC35F2, SLC35G1, SLC39A14, SLC5A3, SLC6A8, SLC7A6, SLC7A8, SLCO5A1, SMAD1, SNX25, SORBS1, SOX4, SP140, SPDL1, SPEG, SPOCK2, SPTBN1, SRSF6, SSX2IP, ST6GAL1, STOX1, STX17, STXBP4, SUSD3, SV2A, SYNGAP1, TAF4B, TANC1, TBXA2R, TCF3, TCF4, TCTN1, TES, TESPA1, TFAM, TFAP4, TGIF2, TIAM1, TIE1, TLK1, TMEM123, TMEM177, TMEM204, TMEM213, TMEM243, TMEM25, TMEM63A, TMEM64, TMIGD2, TNFRSF13C, TNFRSF25, TNK1, TNPO2, TP53BP1, TP73, TRAF3, TRAF5, TREML2, TRIB2, TRIM44, TRIO, TRRAP, TSEN2, TSHZ1, TSPAN13, TSPAN3, TSPYL2, TTC24, TTN, TXLNA, UBE2D2, URB1, USP6NL, UST, UTP25, VIPR1, VPS13A, VSIG1, WDR43, WDR90, WNK3, XG, ZBTB10, ZBTB12, ZBTB25, ZCCHC14, ZCCHC18, ZEB1, ZFP41, ZFYVE9, ZKSCAN7, ZNF215, ZNF329, ZNF337, ZNF362, ZNF45, ZNF512B, ZNF514, ZNF544, ZNF550, ZNF551, ZNF552, ZNF625, ZNF662, ZNF664, ZNF709, ZNF71, ZNF711, ZNF783, ZNF827, ZNF831, ZSCAN29
Column: 41514_2024_158_MOESM3_ESM.xlsx-Fig_2c-Unnamed_4; 41514_2024_158_MOESM4_ESM.xlsx-Fig_3a_b-Unnamed_37

Genes (20): ATP6V1E1, B4GALT4, CASP1, CDC123, CTSS, FANCL, GZMA, LYZ, MAG, PNMT, PTGR1, RASGRF1, REXO2, RHOBTB3, S1PR5, SPHK1, TIPE3, TMEM138, TMEM44, TMEM59
Column: 41514_2024_158_MOESM3_ESM.xlsx-Fig_2c-Unnamed_8; 41514_2024_158_MOESM4_ESM.xlsx-Fig_3a_b-Unnamed_41

Genes (88): ARL13B, ATAD5, BANK1, BCL7A, CBX5, CCDC106, CCNA2, CCT4, CD19, CD22, CD40, CD72, CD79A, CD79B, CEP85, CLEC17A, CPSF6, CRIP3, CXCR5, DPYSL3, DST, DYRK3, ERBB2, FBXO21, FCER2, FCRL1, FCRL2, FCRLA, FOXK1, GEMIN4, GGA2, GRIA1, GRM4, HPS5, HVCN1, IGSF9B, ITPR1, KBTBD8, KDM4C, KLHL14, LTBP2, MFGE8, MIA, MYO19, NHSL3, NIBAN3, NKRF, NOM1, PAX5, PEG3, PHACTR1, PHF10, PLAG1, PNN, PNOC, POLM, PPP2R2D, QRSL1, RAB30, RBM15, RHOBTB1, SAG, SIRAL2, SLC30A4, SLC38A2, SORBS3, ST14, STARD9, STX1A, SWAP70, TCF12, TMED8, TMPRSS13, TNRC6A, TOMM34, TRMO, TRUB1, TSLIG3A, TSPAN5, TUT4, VAV2, XKRX, ZBTB39, ZCCHC3, ZDHHC21, ZNF114, ZNF318, ZYG11B
Column: 41514_2024_158_MOESM3_ESM.xlsx-Fig_2c-Unnamed_12; 41514_2024_158_MOESM4_ESM.xlsx-Fig_3a_b-Unnamed_45

Genes (30): AKT3, CCND1, CCR5, CD19, CD22, CD40, CD72, CD79A, CD79B, CD80, CD8A, CXCR5, ESR1, FASLG, FCER2, FCRLA, FOXO1, GZMB, IFNG, IL7R, IRS1, ITGAX, KLRK1, LEF1, MYC, PAX5, PRF1, SIRT1, TBX21, ZEB1
Column: 41514_2024_158_MOESM3_ESM.xlsx-Fig_2e-Unnamed_0; 41514_2024_158_MOESM5_ESM.xlsx-Fig_4d-Unnamed_3

Genes (155): ACSL1, ACTB, ALDH1A1, ANXA2, ANXA5, ASAH1, ATP6V1A, B2M, BACH2, BCL2A1, BLK, C5AR1, CAMP, CCR1, CD14, CD163, CD19, CD22, CD37, CD52, CD68, CD79A, CD79B, CD83, CD86, CD8A, COTL1, CPM, CREB5, CSF3R, CST3, CSTA, CTSC, CTSS, CYBA, DAPK1, DENND4A, DHRS9, DIP2C, DUSP6, DYSF, EEF1A1, EIF4G3, FCHSD2, FCN1, FCRL1, FCRLA, FGR, FN1, FOS, FTH1, FTL, GLUL, GNA15, GPR183, GPX1, GRB2, GRN, GZMM, HCK, HCST, HIF1A, HOPX, ID2, IDO1, IFI30, IL7R, IMPA2, INPP4B, ITGAX, ITM2B, JUNB, KLF4, LAT2, LEF1, LGALS3, LGMN, LRRC25, LST1, LTA4H, LTB, LYN, LYZ, MAP3K8, MEF2C, MS4A1, MS4A6A, MS4A7, MT2A, NKG7, NPC2, OSBPL11, PAX5, PGD, PILRA, PLAC8, PLBD1, PLCG2, PTPRJ, PYCARD, RALGPS2, RAP1GAP2, RAPGEF1, RBM47, RETN, RNASE6, RNF130, RPL10A, RPL27A, RPL30, RPL32, RPL35A, RPLP2, RPS14, RPS15, RPS16, RPS20, RPS27, RPS28, RPS29, RPS5, RPS7, RRAS2, S100A8, S100A9, SAT1, SEL1L3, SERPINB1, SGK1, SH3BGRL, SLC11A1, SLC31A2, SMAP2, SOD2, SP140, SPI1, STAG1, SWAP70, SYK, TCF4, TCF7L2, THBS1, TIMP1, TKT, TLR4, TMEM131, TPT1, TSPAN33, TSPO, UBASH3B, USP36, VCAN, VIM, VMO1, WDFY4
Column: 41514_2024_158_MOESM4_ESM.xlsx-Fig_3a_b-Unnamed_0

Genes (46): ACVR2B, ANKRD39, ANKS6, ARHGEF18, ARL4C, ATP7B, BST1, CADM4, CARMIL1, CD5, CD6, CDH23, CORO7, DHX33, DOP1B, EIPR1, EPG5, ERN1, FER1L5, FKRP, GPN2, HPCAL4, HSBP1L1, IKZF4, JAK3, JMJD7, NOL6, NUGGC, PIGL, PLA2G4B, PLXNA1, PNLDC1, PRMT7, PTK7, RBFOX2, RBM15B, RGP1, SIRT5, SLC15A4, SLC35E3, SLC36A4, SPRY1, TMEM143, TRMT44, UBAP1L, ZNF175
Column: 41514_2024_158_MOESM4_ESM.xlsx-Fig_3a_b-Unnamed_5

Genes (670): ABCA2, ABCA3, ABTB1, ACAA1, ACOT11, ACOT9, ACSL1, ACSS2, ACTN3, ADAM23, ADAM9, ADAMTSL4, ADAMTSL5, ADAP2, ADGRE1, ADGRE3, ADGRE5, ADGRG1, ADPGK, ADPRH, ADPRS, AGPS, AGTRAP, AHNAK, AKR1C3, ALDH3A2, ALDH3B1, ALOX5AP, ALPL, ANO8, ANXA2, ANXA7, AP1S3, APBB3, APEH, APH1B, APMAP, APOBEC3F, APOBEC3G, APOBR, APOL1, APOL2, APOL4, ARF1, ARG2, ARHGAP18, ARHGAP25, ARL11, ARMC10, ARPC4, ARRB2, ARRDC2, ASF1B, ATG4D, ATG7, ATOSB, ATP1B3, ATP2B4, ATP6V0A1, ATP6V0D1, ATP7A, ATP8B4, AZU1, B4GALT5, BABAM2, BCL2A1, BCL3, BHLHE23, BHLHE40, BIK, BMP1, BPI, BRI3, C3AR1, C5AR1, C5AR2, CALCOCO2, CALHM2, CAMK2N1, CAMP, CAPN1, CAPN2, CAPZB, CARMIL3, CCDC134, CCDC149, CCL3, CCL5, CCR1, CCR2, CCR5, CCRL2, CD14, CD177, CD1B, CD244, CD36, CD44, CD48, CD58, CD59, CD5L, CD80, CD82, CD8A, CD96, CDC42BPB, CDC42EP2, CDC42EP3, CDC42SE1, CDH22, CDK9, CDKN2D, CDYL2, CEACAM6, CEACAM8, CEBPA, CELSR1, CERS5, CETP, CGREF1, CHMP3, CHST11, CHST2, CHSY3, CIB1, CISD3, CLCF1, CLDN15, CLDN23, CLDND2, CLEC12A, CLEC4A, CLEC4D, CLEC4E, CLEC7A, CLIC5, CLN3, CLSTN3, CMA1, CNPY3, COL15A1, COL5A3, COPG1, CORO6, CPD, CPSF3, CRAT, CREB3L2, CRYBG3, CSAD, CSF1, CSF2RB, CSF3R, CSGALNACT1, CST7, CTRL, CTSA, CTSC, CX3CR1, CXCL8, CXCR1, CXCR2, CYP4F12, CYRIA, CYSTM1, CYTH4, DAPK1, DAPK2, DAZAP2, DDAH2, DDIT3, DENND10, DGAT2, DHRS11, DHRS4L2, DHRS7, DHRS9, DIAPH1, DNAH7, DNAI3, DNAJC1, DNASE2B, DOCK3, DUS2, DUSP1, DYNLT1, DYSF, EAF1, EFCAB8, EFHD2, EHD1, EHHADH, EIF4E3, ELMO2, ENPP4, ENTPD1, EPS15, ERBB3, ESYT3, ETV7, F12, F13A1, F2R, FAM167B, FAS, FASLG, FBXO6, FCER1G, FCGR1A, FCGR2A, FCGR2B, FCHSD1, FFAR2, FGFBP2, FGR, FHOD1, FLOT1, FLOT2, FOS, FOXD1, FOXD2, FPR2, FPR3, FRMD4B, FRMPD3, FSCN1, FTH1, FUCA1, FUT7, G6PD, GAB2, GAB3, GABARAP, GABARAPL1, GABRA2, GABRA5, GADD45B, GALNT3, GAS2L1, GATM, GCA, GCLM, GDE1, GDPD5, GFI1, GFOD1, GK, GLIPR1, GLIPR2, GLUL, GMFG, GMIP, GNB2, GPATCH3, GPBAR1, GPR108, GPR141, GPR153, GPR68, GPRC5B, GPRIN2, GPT2, GRAMD1A, GRN, GSDMD, GYG1, GZMB, GZMH, H3-3A, HCK, HCST, HDAC4, HEATR9, HEG1, HERPUD1, HERPUD2, HEXB, HGSNAT, HLX, HMGCL, HOPX, HPSE, HSPA5, ICAM1, ICAM3, ID2, IDO1, IDO2, IFI30, IFNAR2, IFNG, IFT52, IKBIP, IL10RB, IL12RB1, IL13RA1, IL18, IL1B, IL1R1, IL1RAP, IL1RN, IL7, INSYN2A, IRF1, ITGAL, ITGAM, ITGAX, ITLN1, JAG1, JAG2, JAKMIP1, JAKMIP2, JAML, JUNB, KCNAB2, KCNJ15, KCNJ2, KCNMB1, KCTD17, KEAP1, KIF21A, KLF6, KLHDC7B, KLRD1, KLRG1, KLRK1, LAG3, LAMA3, LANCL3, LCN2, LCP1, LCP2, LGALS1, LGALS3, LILRA5, LILRB4, LIMK2, LITAF, LLGL2, LRP10, LTB4R, LY6E, LY96, MAF, MAGIX, MAMLD1, MAP1LC3B, MAP3K6, MAPK13, MAPK3, MAPT, MARCKS, MAST3, MATCAP1, MATK, MCEMP1, MCM6, MCOLN1, MCOLN2, MED11, MED16, MEFV, METRNL, MGST2, MICAL1, MICAL2, MIDN, MKNK1, MMP25, MMP9, MNDA, MOCOS, MPEG1, MROH7, MSN, MSRA, MSRB1, MYD88, MYO1G, MYRF, NAAA, NABP1, NAGLU, NAIP, NAMPT, NAPRT, NAV3, NBEAL2, NCF1, NCF2, NCF4, NCR3LG1, NECTIN2, NFE2, NFIL3, NGFR, NIPAL1, NIT2, NKG7, NKIRAS2, NLRP12, NLRP6, NMI, NMUR1, NPEPL1, NPL, NRBP2, NRN1, NSG1, NTN4, NTNG2, NUDT11, NUDT18, NWD1, NXPH3, OCEL1, OSBPL2, OSBPL9, OSGIN1, OSM, OSR2, OSTF1, P2RY13, PACSIN2, PADI4, PAQR8, PARP3, PARP4, PCDH1, PDLIM7, PDSS1, PEF1, PEG10, PFKFB3, PFKFB4, PGAM1, PGM5, PICALM, PID1, PIGQ, PIK3R3, PIK3R5, PISD, PITPNA, PLCD1, PLCD3, PLEK, PLEKHA5, PLEKHG3, PLEKHN1, PLP2, PNLIPRP1, PNP, PNPLA1, POLD4, POLR2E, PPFIA3, PPM1M, PPP1R11, PPP1R21, PPP1R35, PPP2R2B, PRAM1, PRDM1, PRELID1, PRF1, PROK2, PRR13, PRR5L, PSMD13, PSMD7, PTAFR, PTGDR, PTGS2, PTPA, PTPN22, PTPRE, PTTG1IP, PTX3, PUDP, PYCARD, PYGL, QPCT, QTMAN, RAB11A, RAB1B, RAB27A, RAB32, RAB35, RAB37, RAB3D, RAC1, RALB, RARA, RASGRP4, RBM3, RETREG2, RGS2, RGS3, RGS9, RHOB, RHOC, RHOU, RIPK3, RNASET2, RNF135, RNF149, RNF167, RNF19B, RORC, RRP12, RSPH3, RTN2, RUFY4, RXRG, S100A10, S100A11, S100A4, S100A9, SAMD3, SAT1, SC5D, SCARF1, SCIN, SCUBE3, SDCBP, SDHB, SELPLG, SEMA3G, SERPINA1, SERPINB1, SERPINB9, SERTAD3, SFXN3, SGCB, SGCE, SGSH, SH2D2A, SH3BGRL, SH3BGRL3, SH3RF2, SHCBP1, SIGLEC11, SIGLEC14, SIRPB2, SLAMF6, SLAMF7, SLAMF8, SLC11A1, SLC31A2, SLC36A1, SLC37A2, SLC39A1, SLC40A1, SLC41A3, SLC66A3, SLC67A1, SLC6A13, SLC6A6, SLCO3A1, SMIM3, SMPD2, SNTB1, SNX18, SOCS2, SOCS3, SOD2, SPI1, SPIRE1, SPTBN4, SQOR, SRGN, SRXN1, SSBP4, SSH3, ST3GAL4, ST6GALNAC2, ST8SIA1, STAC3, STEAP4, STK10, STOM, STX11, STX3, STXBP2, SYT11, SYTL2, SYTL3, TAF10, TALDO1, TBC1D2B, TBX21, TBXAS1, TCF7L1, TCIRG1, TCTA, TENT5B, TEX2, TFE3, TGFBR3, TIGIT, TIMP1, TKTL1, TLR1, TLR2, TLR4, TLR6, TM2D2, TMC7, TMEM106A, TMEM120A, TMEM45A, TMEM62, TMEM91, TMTC2, TNFRSF1B, TNFRSF4, TNFRSF8, TNFSF14, TNS2, TOR2A, TP53I11, TPD52L2, TPM4, TPRG1L, TPST2, TRAF1, TRIM39, TRIM69, TSHZ3, TSPAN17, TSPAN2, TSPAN32, TSPAN33, TSPO, TSTD1, TTC39A, TTL, TUBB2A, TYROBP, UBC, UBE2Q2, UBLCP1, UBXN2B, UPP1, USHBP1, USP28, USP31, VANGL1, VCAN, VPS4A, VPS9D1, WDR13, WDR45, WSB2, YIPF1, YIPF3, ZBED3, ZBP1, ZBTB38, ZBTB47, ZBTB8A, ZEB2, ZFYVE21, ZFYVE28, ZMAT5, ZNF746, ZNFX1, ZYX
Column: 41514_2024_158_MOESM4_ESM.xlsx-Fig_3a_b-Unnamed_9

Genes (625): ABO, ABTB3, ACTN1, ACVR2A, ADAMTS10, ADAMTS17, ADAMTS6, ADARB1, ADGRL1, AEBP1, AEN, AFF3, AGRN, AIG1, AKAP1, AKT3, ALDH5A1, ALDH8A1, ALDOC, ALG13, AMER1, AMIGO1, AMMECR1, AMPD3, AMT, AMZ1, ANAPC1, ANKH, ANKRD35, ANKZF1, ANO9, ANP32B, APBA2, APBB1, APOL5, APRT, ARFGEF2, ARHGAP5, ARHGAP8, ARHGEF16, ARHGEF4, ARID1B, ARMCX1, ARMCX4, ASNS, ATCAY, ATF7IP2, ATIC, ATM, ATN1, ATP6V0E2, ATR, AUTS2, B3GALNT2, B4GALNT3, BCL11A, BCL11B, BCL9, BCL9L, BCR, BEND5, BHLHA15, BIRC3, BLK, BLNK, BMP2, BMS1, BNIP3, BTBD3, BTBD6, BTLA, BUB3, C2CD2, C2CD4C, CA6, CACNA1H, CALD1, CALY, CAMK2D, CAMK4, CAND2, CARD11, CARMIL2, CARNMT1, CASD1, CASTOR1, CBX1, CBX2, CCDC102A, CCDC14, CCDC77, CCND1, CCNJ, CCR7, CD247, CD248, CD28, CD38, CD7, CDC25B, CDC42BPG, CDC45, CDCA7L, CDIP1, CDK18, CDK2, CDK5R1, CDON, CDR2, CELSR2, CERS6, CGNL1, CHD3, CHD6, CHEK1, CIMAP3, CLDN12, CLHC1, CMTM4, CMYA5, CNKSR1, CNN3, COBLL1, COL9A3, CORIN, CRB2, CRTC3, CSKMT, CSPG5, CST6, CTC1, CUL1, CUL7, CUTA, CXXC5, DBN1, DCBLD2, DENND11, DENND2D, DENND5B, DGKA, DHX9, DIS3, DNM3, DNMT3A, DNMT3B, DOCK1, DOCK10, DPEP3, DPH2, DYRK2, EBF1, EDAR, EEA1, EEIG1, ELFN2, ELK4, ENO2, ENOSF1, EPHX1, EPM2A, ERC1, ESR1, EVA1C, EVL, EVPL, EXPH5, FAIM, FAM169A, FAM184A, FAM234B, FAM53A, FAN1, FBLIM1, FBXO34, FBXO46, FCHSD2, FCMR, FGD6, FHL1, FHL3, FMNL3, FOXO1, FSD1, FSTL1, FUBP1, FZD10, GAL3ST4, GALNT6, GARRE1, GATA2, GCNT4, GDF11, GGT7, GKAP1, GLCE, GNL3, GOLPH3L, GP5, GPC2, GPER1, GPHN, GPLD1, GPR155, GPR55, GPRASP1, GRAMD4, GRPEL2, GRSF1, GSTM2, GTF2I, GTPBP4, HACE1, HAPLN3, HAUS5, HDAC7, HIP1R, HIVEP2, HLTF, HMGN3, HOOK1, HS3ST1, HS6ST1, HSPD1, HTR3A, ICOS, ICOSLG, ID3, IGFBP2, IL20RB, IL6ST, IL7R, IMP4, IMPDH2, ING1, IPO4, IQCB1, IRAK2, IRF4, IRS1, ITGA6, ITM2C, ITPKB, JARID2, JCHAIN, JUP, KAT2A, KCNA5, KCNH2, KCNMB4, KCNN4, KCNQ5, KCTD1, KDM5B, KIAA1549, KIAA1671, KLHL13, KLHL3, KLHL6, KMT5A, KNL1, KRR1, LARGE1, LARGE2, LARS1, LBH, LDLRAP1, LEF1, LEFTY1, LEMD3, LGALS12, LIPE, LIPT2, LMO7, LPAR5, LRPPRC, LRRC14B, LRRC58, LRRC75B, LTA, LTBP3, LUC7L3, LZTS2, MAFK, MALT1, MANEA, MAP3K4, MARCKSL1, MAST4, MCEE, MCF2L, MDN1, MET, METAP1, MEX3A, MEX3C, MGAT3, MGAT4A, MICAL3, MLLT3, MPHOSPH9, MRPS25, MRPS6, MRTFB, MRTO4, MTA1, MTA3, MTHFD1L, MTMR8, MTR, MTRR, MVB12B, MYADML2, MYBL2, MYC, MYEF2, MYOM1, MYZAP, MZB1, MZF1, NAA15, NAA16, NAA25, NAP1L1, NBEA, NDC1, NDFIP2, NECAB2, NELFCD, NEMP1, NEURL4, NKD2, NOA1, NOG, NOP2, NPM3, NPR2, NREP, NRIP1, NSMF, NT5C, NUDT17, NUFIP1, NUP210, OAT, OCA2, ODAD1, ORMDL3, PAG1, PAICS, PAIP2B, PALS1, PAOX, PARP1, PASK, PATE2, PATJ, PATZ1, PCMTD2, PCNX2, PCP2, PDCD4, PDE7A, PDE9A, PDIA4, PDS5A, PECAM1, PFN2, PHGDH, PHKA1, PIANP, PIAS2, PIK3IP1, PIP5K1B, PITPNM2, PIWIL1, PJA1, PKP2, PLEKHA6, PLEKHB1, PLEKHG1, PLXNA3, PLXNB1, PM20D2, PMEPA1, PNPT1, POLR1E, POLR3E, POLR3G, POU2AF1, PPA1, PPARD, PPAT, PPP1CC, PRDM11, PRKAR1B, PRLR, PROM2, PRPF40B, PRR12, PRRT1, PRSS41, PRXL2A, PSD, PTCD3, PTGER4, PTP4A3, PTPRM, PVRIG, RAD50, RARG, RASAL1, RASGRF2, RASL11B, RBFA, RBM17, RBMX, RCAN3, RCN1, RCN3, REPS1, RETREG1, REXO4, RFTN1, RFX7, RFX8, RGCC, RGMB, RGS10, RHBDL3, RHOH, RIC3, RIPK4, RMI2, RNF122, RPH3AL, RPIA, RPL23A, RPL28, RPL36, RPS19, RPS28, RPUSD2, RRAGB, RRS1, RSAD1, RUFY3, RUVBL1, S1PR1, SALL2, SASS6, SATB1, SBK1, SCMH1, SCML2, SEMA4B, SERTAD2, SESN1, SETD4, SETDB2, SFI1, SFMBT1, SFRP5, SHF, SHISA8, SHQ1, SIAE, SIAH3, SINHCAF, SIRT1, SIRT4, SLAIN1, SLC12A2, SLC16A7, SLC22A17, SLC22A23, SLC25A23, SLC30A7, SLC35F2, SLC35G1, SLC39A14, SLC41A1, SLC5A3, SLC6A8, SLC7A6, SLC7A8, SLCO5A1, SLFNL1, SMAD1, SNX25, SORBS1, SOX12, SOX4, SP140, SPDL1, SPEG, SPOCK2, SPTBN1, SRSF6, SSX2IP, ST6GAL1, STAG3, STARD7, STMN1, STOX1, STRBP, STX17, STXBP4, SUSD3, SV2A, SYNGAP1, TAF4B, TANC1, TBXA2R, TCEA3, TCF3, TCF4, TCFL5, TCTN1, TES, TESPA1, TEX10, TFAM, TFAP4, TGIF2, THEMIS, THOC1, TIAM1, TIE1, TLK1, TMEM123, TMEM177, TMEM204, TMEM213, TMEM243, TMEM25, TMEM63A, TMEM64, TMIGD2, TNFRSF13C, TNFRSF25, TNK1, TNPO2, TP53, TP53BP1, TP73, TRAF3, TRAF3IP3, TRAF5, TREML2, TREX2, TRIB2, TRIM32, TRIM44, TRIO, TRMT5, TRRAP, TSEN2, TSHZ1, TSPAN13, TSPAN3, TSPYL2, TTC24, TTN, TXLNA, TXNDC5, UBA2, UBE2D2, UBTF, URB1, USP6NL, UST, UTP25, UTP3, VIPR1, VPS13A, VSIG1, WDR4, WDR43, WDR90, WHRN, WNK3, XG, YDJC, ZBTB10, ZBTB12, ZBTB25, ZC3H7B, ZCCHC14, ZCCHC18, ZEB1, ZFP41, ZFYVE9, ZKSCAN4, ZKSCAN7, ZNF146, ZNF202, ZNF212, ZNF215, ZNF229, ZNF286A, ZNF329, ZNF337, ZNF362, ZNF395, ZNF45, ZNF454, ZNF48, ZNF512B, ZNF514, ZNF544, ZNF550, ZNF551, ZNF552, ZNF625, ZNF662, ZNF664, ZNF709, ZNF71, ZNF711, ZNF74, ZNF783, ZNF827, ZNF831, ZSCAN29
Column: 41514_2024_158_MOESM4_ESM.xlsx-Fig_3a_b-Unnamed_13

Genes (116): ABHD4, ADIPOR1, AFAP1L2, ARHGAP10, ARL4A, ARPC3, ATP6V1E1, B2M, B4GALT4, BCL2L1, BLVRB, BNIP3L, BPGM, CA1, CA2, CARD16, CASP1, CDC123, CDC26, CDKN2B, CLEC10A, CPVL, CREG1, CRISP3, CTSS, CTTNBP2, DCLRE1A, DDX60, DENND2B, DNAJC7, EAPP, FAM114A2, FANCL, FBLN2, FBXO7, FECH, FLACC1, FN3K, FSIP1, GABARAPL2, GLRB, GLRX5, GMPR, GNLY, GPR88, GPX1, GYPA, GZMA, GZMK, HADHB, HEMGN, HYAL3, IFIT1, IFIT1B, IGF2BP2, IGFBP7, IMPA2, KANK2, KAT2B, KHDRBS3, KLF1, LIMA1, LTF, LYZ, MAG, MARK3, MIMS2, MMP8, MRAS, MXI1, NRP2, NUDT5, OARD1, OLFM4, PAPSS2, PECR, PKIG, PLA2G4A, PNMT, PODN, PTGR1, RAP2A, RASGRF1, REXO2, RGS18, RHOBTB3, RIDA, RTL4, S1PR5, SAXO6, SERPINB6, SGK1, SMYD2, SNRPB2, SPATA9, SPHK1, SPINK2, SPTB, SRP19, STRADB, TAX1BP1, TBCEL, TBK1, TENT5C, TICAM2, TIPE1, TIPE3, TMEM138, TMEM44, TMEM59, TMOD1, TUBB6, VCF1, VIPR2, WWC1, ZMAT2
Column: 41514_2024_158_MOESM4_ESM.xlsx-Fig_3a_b-Unnamed_17

Genes (58): ABRAXAS1, AGER, ANKRD22, BTNL9, CABLES1, CD52, CFH, COMMD7, DDX60L, ECPAS, ENTREP2, EPSTI1, ETNK2, FARS2, FMO5, FRMD4A, GBP2, GPR160, GPR65, HAAO, HSBP1, IFI44, IFIT2, KLHDC8A, KLRF1, MED12L, MOB3B, MX2, NCAM2, NSMCE3, NT5DC1, OAS1, PALLD, PCSK1N, PXMP2, RAB24, RGL1, RGS1, SAPCD1, SCIMP, SELP, SLC18B1, SLC24A4, SLC2A1, TDRKH, THEM6, TIFAB, TLCD4, TNNI3, TPK1, TTC12, TUBB2B, UBAC1, UBALD1, UBQLN3, UBXN6, XAF1, ZCCHC24
Column: 41514_2024_158_MOESM4_ESM.xlsx-Fig_3a_b-Unnamed_21

Genes (183): ADA, ANKRD10, ANKRD26, ARL13B, ARVCF, ATAD5, ATL2, B4GALT6, BAG2, BANK1, BCL7A, BNIPL, CAMKK1, CAND1, CASTOR2, CBX5, CCDC106, CCNA2, CCT4, CD19, CD200, CD22, CD40, CD72, CD79A, CD79B, CEP85, CLEC17A, CLIC4, CNEP1R1, CNOT11, CPSF6, CRIP3, CSMD1, CTSW, CXCR5, DCUN1D2, DHX38, DISP1, DIXDC1, DNAJB4, DOT1L, DPYSL3, DSG2, DST, DYRK3, EARS2, EGLN2, ERBB2, FBXO21, FBXO27, FCER2, FCRL1, FCRL2, FCRLA, FOXK1, FSD2, GART, GEMIN4, GEMIN8, GFRAL, GGA2, GPSM1, GRIA1, GRM4, GTPBP6, HPS5, HSPA4, HTR1F, HVCN1, IGSF8, IGSF9B, IL6, INO80C, INTS13, ITPR1, IZUMO4, KBTBD12, KBTBD8, KDM4C, KIAA0319, KLF8, KLF9, KLHDC4, KLHL14, KLHL33, LTBP2, LYSMD1, MB, MFGE8, MIA, MRPS35, MS4A1, MTSS1, MYO19, NHLRC2, NHSL3, NIBAN3, NKRF, NOL7, NOM1, NOP58, P2RY10, PAX5, PAXBP1, PDK3, PDXK, PEG3, PHACTR1, PHF10, PLAG1, PNN, PNOC, POLM, PPP2R2D, PRPF38B, PRUNE1, PTCH2, PTPRG, QRSL1, RAB30, RALGPS2, RBM15, RBM41, RDH11, RHOBTB1, RNF175, RPS26, RUBCN, SACK1G, SAG, SAMD1, SCUBE1, SIRAL2, SKP2, SLC23A1, SLC30A4, SLC35C1, SLC38A2, SLC44A1, SNAPC3, SNX29, SORBS3, ST14, ST3GAL6, STARD9, STRA6, STX1A, SWAP70, SYPL1, TAF1D, TCF12, TCL1A, TEX14, THAP2, TMED8, TMPRSS13, TNRC6A, TOB1, TOMM34, TOP2B, TRMO, TRUB1, TSLIG3A, TSPAN5, TUB, TUT4, UTRN, VAV2, WIPI2, WRNIP1, XKRX, YWHAQ, ZBTB39, ZCCHC3, ZDHHC21, ZMYND19, ZMYND8, ZNF10, ZNF114, ZNF318, ZNF589, ZYG11B
Column: 41514_2024_158_MOESM4_ESM.xlsx-Fig_3a_b-Unnamed_25

Paper: PMC11189941 (part 1 of 2)
